Paper: PMC8906846
Gene lists read by software from the paper's tables and supplementary files (Rummagene). Names were converted to human gene symbols, whatever the organism studied; row order is not kept.

Column: NIHMS1774731-supplement-2.xlsx-DidBIT_TNTPS-TNTPS_detected_by_DIDBIT_in_Visual_cortex_tissue_of_animals_with_intraocular_injections_of_NHS-biotin_128
Genes (109): ALB PRDX2 GSTM2 PACSIN1 BCAS1 GAPDH PTGES3 YWHAE PPIA CALB2 ENO2 CFL1 EIF4B ACTB PRDX1 SYT1 AMPH MAP1LC3A ATP1A4 CALML3 STIP1 PEBP1 SYN2 UBC NCALD ATP5F1B ATP1A2 MCCC1 HPCA SNCA RPS27A CISD1 CSTB PVALB MAP2 SCRN1 TUBA4A H2AJ PPP3R1 H2AC20 CKB MAPT VDAC1 SIRT2 ACTG1 ATP1A3 UCHL1 LASP1 JPT1 FKBP1A ATP12A HBB PITPNA MAP1LC3B MDH2 ATP5F1A CPLX1 PKM ATP5PD NME1 ATP1A1 SEPTIN7 NME2 TPPP CAMK2B COX5B ATP4A GSTM5 DYNLL1 C1QBP SOD2 TUBB H3C6 H2AC15 H3C14 H2AC4 YWHAG MDH1 GMFB H2AC25 VSNL1 HSPE1 TUBB4B PIN1 SNCB CKMT2 COX5A PALM PFN1 RPLP1 S100B PLEKHG3 CALR SNAP25 DNM1 NDUFAB1 CNRIP1 YWHAZ ENO1 CLTB AK1 H2AC6 HPCAL1 MIF EIF5A BIN1 COX6B1 DBI YWHAH

Column: NIHMS1774731-supplement-2.xlsx-PE_TNTPS-Total_PE_TNTP_candidates_173
Genes (162): CAMK2G NEFL ATP5F1A ARHGAP23 TTN VDAC1 STX1A ANK1 DNM1 PDIA3 TJP2 NPM1 CNTN1 HSPA8 ATP5F1C RPS27A CFL1 GNB1 PPIA CANX SYN1 H2AZ1 ARF3 ENO2 PSIP1 SYT1 MYH15 PIN1 IDH3A ITIH4 CFL2 STIP1 FGB JUP RAB8A CAMK2A HCFC1 MCCC1 GOT2 CALB1 NME2 IMPACT ATP5PB DRAP1 SSB FUBP1 S100B H2AZ2 SEMA7A STX1B ATP6V1E1 MAPT RAP1A LDHB HSPD1 METAP2 TUBB UCHL1 MAP1LC3A RAB10 ACTA1 ENO1 CLTC NUCLEOLIN MYH10 UBC CNP SUCLA2 CNNM2 RPL17 NSF MAPRE3 EEF2 CKB ACTG1 MAG DSTN GAPDH RBM28 TPI1 SERBP1 GFAP NAP1L1 EEF1A2 DLAT NEFH TUBB3 SYT12 ALB SYN2 ATP6V1B2 SV2A ATP1A2 SLC1A2 SUB1 ENO3 EPM2AIP1 TMPO PTGES3 YWHAZ ACTR2 ATP5F1D VSNL1 ALDOC PKN3 DPYSL2 MTDH GSTP1 DBN1 PRDX6 HOMER1 FUS COX6A1 PGAM1 YWHAQ ATP1A1 ATP1B2 TRPC6 TUBB6 SYNJ1 SYT2 NCAM1 ATP5F1B ALDOA NDUFS1 ACTB STXBP1 MBP MAP1B ABI1 RTN1 PPID HP1BP3 ACTG2 ATP6V1D RAB3C AK1 UQCRHL UQCRFS1 TUBB2B HK1 ATP1B1 PEBP1 SLC4A1 CRMP1 GDI1 DPYSL3 DLX4 PPP1R7 C1QBP CAMK2D WASF1 DNAH1 NRIP1 SET BIN1 CS PRDM2 GPX1 KHDRBS1 VAMP2 PPIB

Column: NIHMS1774731-supplement-2.xlsx-PE_TNTPS-PE_TNTP_candidates_also_present_in_the_RGC_transportome_119
Genes (114): PPID ATP5F1B DPYSL2 ATP6V1D ARF3 NEFH RAB10 ATP5F1A ATP1A2 ENO1 METAP2 CRMP1 MAPRE3 EEF1A2 ATP5PB CALB1 NEFL SYN2 VDAC1 UQCRHL PDIA3 CS GFAP ATP1B1 IDH3A NSF H2AZ1 ATP5F1D NME2 NCAM1 CNTN1 ACTB CLTC RAP1A UCHL1 ACTG1 MYH10 ACTG2 CNP DBN1 PIN1 GOT2 SYNJ1 GNB1 NUCLEOLIN SYN1 DPYSL3 VAMP2 STX1B ACTR2 STIP1 TUBB3 MAP1LC3A YWHAZ NDUFS1 PTGES3 VSNL1 SYT1 SUCLA2 ENO2 CAMK2A MAPT GSTP1 C1QBP PGAM1 CANX SUB1 RTN1 AK1 FGB TUBB2B STXBP1 YWHAQ TUBB ENO3 HSPD1 ALB NAP1L1 LDHB S100B HK1 GPX1 SLC1A2 MAP1B GAPDH DNM1 GDI1 EEF2 ATP6V1B2 RAB3C DLAT ATP5F1C PRDX6 PEBP1 ACTA1 PPIB CAMK2D SET BIN1 ALDOA PPP1R7 HSPA8 IMPACT CFL1 CKB CAMK2G PPIA UBC H2AZ2 RPS27A ATP6V1E1 RAB8A UQCRFS1 ALDOC

Column: NIHMS1774731-supplement-2.xlsx-PE_TNTPS-Overlapping_between_Didbit_and_PE_candidates_36
Genes (442): PPME1 ATP1A1 PGD PRKCB PGAM1 MAP2K1 PHB1 NCKAP1 MAP1A TPPP3 RAB35 TMA7 RALA PI4KA PSMA6 OPA1 PDAP1 OSBP TOMM20 TUBB2A SLMAP MYL9 SUCLA2 STXBP1 NEFL RTCB PDIA6 SLC25A18 STRAP SNAP91 PSMA4 RAB2A RIMKLB TLN2 YPEL4 PSMA1 PPID MAPT PLCG1 PRKCA PSMD6 RAB43 RAB3C TUBB3 PLG PLEC ALB RAN PAK3 RTN1 SNCB PRELP PRPH RUFY3 NEDD8 PRDX6 RHOA PPP3CA UBE2D3 TRIM2 TUBA1A UQCRFS1 PAFAH1B1 NME1 TF SEC14L2 PPP2R1A RAB1A PPIF MAP4 PITPNA TALDO1 NAE1 TRAPPC10 PNPO TCEA1 MTOR PDE3B ATP5F1B PEBP1 SKP1 RTN3 PRKAA2 SUCLG1 MVK SLC1A2 PGRMC1 ACTB VDAC2 PELO TUFM NSF NT5C3B RAP1B MAP1LC3A PSMB1 TOLLIP NDUFV1 PHYHIP NUCLEOLIN SPTAN1 PREP MYL12B SOD2 UBA1 STMN1 NDUFA9 SCRN1 RPN1 PSAP SYNJ1 XPNPEP1 SACM1L NONO MAP1LC3B PEA15 SEC31A WDR44 NUDC RPS12 MTPN UFC1 RNPEP QDPR PCP4 MGLL TKT YARS1 PGLS TUBA4A OPCML METAP2 MAPRE1 PACS1 MARK3 MAP2K2 TPP2 SDHB TXNRD1 SCCPDH NDUFA8 RAB26 SEPTIN11 OXCT1 ACTG1 NCEH1 SGTA UGGT1 PLP1 NSFL1C RPH3A PDPK1 STK24 RAP1A PAICS MAP6 UBR4 PHYHIPL YWHAZ PPP2R1B TWF1 WDR1 RAB6A MTHFD1 NANS STK39 NMT1 UCHL1 RTN4 NCALD VAMP1 SERPINA3 MIF PAFAH1B2 TIMM10 STAMBP PRKAR2A PSMB3 PRDX3 MDH1 GAPDH PPP5C TAGLN3 RAB14 SIRT5 PFN1 PFKL SFXN3 SNF8 PACSIN2 LXN PGP RAB1B PVALB PLAA PPP3R1 YWHAH VAT1 SUGT1 VCL PTPN11 UQCRC1 SUSD5 RAC1 NME2 SYT1 NRAS TMOD2 YWHAE UBQLN1 MAP1B NDUFAB1 PRKAA1 SNCG MAPK3 PABPC1 YWHAG SUMO3 OSBPL1A NAPA PCYOX1 UBC DNM1 MYH10 RCN2 MPC1 SH3GL1 OGDH SET PGM2L1 PDHB TECR PSME2 TXNL1 UBE2V2 SNX27 TRIQK VAMP3 STOML2 RAB7A UQCRHL PRDX5 THY1 STIP1 MCTS1 TBCE PHB2 PDCD6IP SORD ROCK2 NDUFS1 PALM TRAK2 RPS27A SLC25A3 MAPK1 PRDX2 RAB21 UBE2D2 NPEPPS MARK1 RAC2 PAFAH1B3 ENO1 STX1B PLCB1 TST PTPRZ1 SELENOW UBXN4 NEGR1 RAB8B PTPA UBE2M PTGES3 YWHAB WARS1 VAPB SERPINA1 S100B VIM PFKP THOP1 UBLCP1 SND1 BIN1 WBP2 NQO2 PPM1A SDHC PIP4K2B PREPL PSMA7 MYO5A MPI C1QBP SEC22B TUBB4B PFN2 AK1 UQCRC2 PPP2CA LUM REEP5 MOB4 PYGL CKB NDUFA5 PSMD2 PRKACA RAB8A VCAN TUBA1C PFKM ME1 MRPL11 SGIP1 RAB3A RAB11B VDAC3 NEFH RASA1 PSME1 PURB VPS4A SLC3A2 NUTF2 SRPRB PIN1 RANBP1 TCP1 PURA TOMM70 RPLP1 NUP62 NECAP1 PSMB2 PARK7 VAMP2 SYP VSNL1 TSNAX NUDT4 PPA1 NCDN MAP2 TBCA VCP TPPP TIPRL NDUFS3 RABGGTA SDHA RPS28 MPC2 MYL12A S100A1 SYN2 SUSD2 RABEP1 OGA TTR SUMO2 RAB18 TXN THEM4 NCAM1 VDAC1 PRDX1 PSMA2 MAOA PPP2CB NAPB ENO2 TUBB2B LYPLA2 TPT1 SULT4A1 TUBB RAP1GDS1 CFL1 SYN1 LUZP1 RAB11A PACSIN1 PPIA ST13 TTC39C RAD23B VPS45 NARS1 PKM SNAP25 RIDA PDXK S100A10 PLS3 RHEB SYT6 SEPTIN5 PAK1 RAB10 SH3KBP1 PPIB NDUFA12 SUB1 MARK2 RAB3D NAP1L4 OLA1 TXNRD2 PSMA5 P4HB MDH2 PDHA1 SPTBN2 UBE2N PRKCD PPP1R7 TRIP12 PFDN2 PGK1 SLC25A5 RAB3GAP2 SLC25A4 PDIA3 PGM1 YWHAQ RAB3B SNCA SH3BGRL3 SEPTIN7 RHOC SH3GL2 NAP1L1 PYGB TRIM3 STRN3 TAF3 VAPA MAPRE3 SHTN1

Column: NIHMS1774731-supplement-2.xlsx-PE_TNTPS-RGC_proteins_in_LGN_and_ON_transportomes_Detected_by_DIDBIT_948
Genes (867): ATG3 SPTBN2 COX5B TUBB2B PKM DDB1 VCL CDC42BPB ENSA HGS CIAPIN1 PTPRZ1 VDAC3 CLU CLN8 ATP5IF1 RAB7A VPS4A CNDP2 HP UQCRC1 PCYOX1 NEFH PFN2 TF CNRIP1 RAB1A ALDOC IMPG1 ATP6V1G2 SORD LIN7A DLG2 FKBP4 SEPTIN5 GLO1 GCLM GNAI2 ALCAM PIP4K2B DBI LSAMP CYCS CALR ATP6V0D1 ENOPH1 HIBADH ARFGAP1 MYH10 NT5C3B MAP1B GOT1 UBA1 KPNB1 EPB41L3 PSMA4 PREPL AKAP12 EXOC2 HSPH1 TXN EHD1 NCALD NARS1 NCKAP1 HBB IGBP1 RPH3A DCN SET CRYBB2 DYNC1H1 CSDE1 GNB1 ATP2A2 GLUD1 TTC39C CS PACSIN1 GNB2 GFAP BROX GC NCEH1 CAMK2D ACTB RAB11A SYN2 BRSK2 SGIP1 CLTB SRPRB PYGB TIPRL RAC2 CALB2 LDHB PGK1 CRYM SEPTIN7 HSP90AA1 ATP6V1E1 STX1B CAMK2A CAPZA1 KRT14 CAMK2B ATP1A2 YARS1 DDX1 NAE1 ATP5F1B AHSG TUBB4B MAPRE3 CUTA RAB3A ATP5PB PSME1 AMPH SUSD2 RASA1 DNM1L ALDH5A1 ACLY VCAN STK39 STRAP ALDH1A1 TKT EEF1A2 MYL12A DNM3 ATIC UFC1 SYN1 NECAP1 BABAM2 MIF PARK7 RTN4 GLUL PPP1R7 HSPA4L TRAPPC10 EIF4H AARS1 PYGL COX4I1 UBQLN1 TRIQK ATP1A3 TECR HPRT1 LRPAP1 VAT1 PITPNA GIT1 RPS12 GOT2 RHOA PSMA5 SUMO3 UQCRHL NAP1L4 DDT PRPH SNAP25 NUP62 CUL5 SUMO2 LGALS1 BPNT1 HPX RPS28 ATP1B1 VPS45 ACTG2 PDE3B RAB21 FH COTL1 RAC1 MCTS1 RPS27A DYNLL2 PALM SUCLG1 GSK3B ITIH3 EEF2 NDUFS1 UBE2N TUFM HSP90B1 H3C6 ENO1 CLTA CPLX1 CCT2 RTN1 ARF5 H2BC1 PURA ATXN10 SEC14L2 ECHS1 GDI2 SLC25A4 WBP2 NCDN TAF3 HSPA8 SDHB CAMKV GNAI1 PDHA1 HDLBP GNAO1 PFKM CKB LXN MYL9 PPP2CB GSK3A SUB1 AGT TUBA4A NQO2 TXNL1 PSMA7 GRB2 TRIM2 PSMB3 KMT5C GLRX3 MPC1 YWHAG AAK1 PAICS PTPA OGDH RAB26 BLVRA TOLLIP MRPL11 RAB3B NUCLEOLIN SNF8 CAND1 RAP1GDS1 SDHA RAD23B DARS1 GPX3 DPYSL2 KIF5A EHD3 MAPT NSF DHRS1 MGLL APOD NCAM1 PVALB KIF5B SYT6 VSNL1 YWHAQ UBE2V2 MPC2 ATP5F1D STIP1 JPT1 RAB10 CDC37 PGRMC1 SGTA RAB43 ACTR3 TUBA1A EPB41L1 PPP2R1B UBC PRKCB NEFL UBLCP1 EFHD2 PPIF FDPS STRN3 MPI RAB1B PAK1 PHB1 STOML2 SND1 H2AC6 DCLK2 VAPA PSMD6 PSMA6 CP PDAP1 SERPINA3 FTH1 GPI HINT1 TCEA1 PGP TPPP3 BCAP31 HPCAL1 HNRNPA0 RAB2A ACSL6 OSBP CADPS TMOD2 DPP3 NDUFA9 ENO2 TAGLN3 STAMBP FKBP2 SHTN1 YWHAB MAPK3 HADHB ST13 ENTPD1 GSN PHYHIPL TPT1 RUFY3 S100A1 UBE2M PPID ABLIM2 EEF1A1 LIN7C ACTA2 FGB CAPZA2 ATP6V1C1 NUTF2 MAPRE1 NDUFS3 NONO WDR1 CAP1 SH3KBP1 VDAC2 KNG1 CDK5 H2BC17 DIRAS2 H2BC15 RPLP1 UBE2D2 THOP1 SDHC RABGGTA HRAS MDH2 SNX27 CRYBB1 KRAS YPEL4 HPCAL4 MARK1 TRAK2 TBCE TRIP12 SELENOW BAG5 HCN1 CAPN2 GDI1 ANK2 GIPC1 BCKDHA CAPN1 STK24 OPA1 AFM ERLIN2 PPP5C GNB5 EIF5A PRXL2A SOD2 CAMK1 DDAH2 BCAT1 ERP29 CHST3 SNCA HSPA12A P4HB PI4KA PSME2 RAN INA EIF2S1 TOMM20 TOMM70 PSMD2 APOA4 PDCD6IP GMFB DBN1 ANXA6 RAB3GAP2 IDH3B CAPZB MYO5A DPP6 COPS3 TBCA TPPP NEGR1 INPP4A YWHAH CD47 NANS THEM4 PFKL ATP6V1E2 PRDX5 RHEB PTPN11 S100B ALDOA CNTN1 VAMP1 CLASP2 TWF1 IDH1 CISD2 ARF6 SNCG STXBP1 ACTA1 EIF3J PHB2 CANX TUBB3 ACTN4 ASRGL1 SLC1A2 CCT7 KRT5 SLC25A5 ATP5F1A TSNAX RAB8B IMMT RIMKLB CLIC1 AK1 PLP1 PPIB ME1 PLEC TTR C1QBP YWHAE KIF21A MYL12B MAP2 FKBP1B AHCY PREP RAB3C TALDO1 MAP1A AP1M1 FABP5 ITSN1 RHOC IDI1 QDPR CORO1B SCCPDH ADK NUDT4 NDUFV1 ACTG1 VIM PLCB1 SYNJ1 EPB41L2 RTN3 CYB5A RABEP1 PSMB1 CORO1A DYNC1I1 PRKAR2A HSPA2 C3 NMT1 GABARAPL2 GLS ATP6V1G1 ADD1 PACS1 CHMP4B NDUFA8 SYP PDXK TXNRD2 HBS1L TUBB PLAA CCT5 DPYSL4 CAPNS1 CSNK2A1 ALDH9A1 XPNPEP1 CAST ATP5PD ATP5F1C COPS4 ADD2 G6PD GLOD4 ETFB ARPC2 FASN EMB CBR1 SUCLA2 CMPK1 PDIA6 RIDA CFI RAB6A MARK3 SH3GL2 FGG ABAT TST SCRN1 ACOT7 ATP5PF H2AJ AP3M2 H2BC11 AP2S1 A2M TIMM10 CLTC HYOU1 ADH5 PRKACA C4BPA UBXN4 RAB3D RPN1 UQCRC2 SNAP91 DPYSL3 PPIA CACNB3 CCT8 PRKAA1 PFDN2 DPYSL5 ACYP2 PPP2R1A CD59 GSTP1 ARHGAP44 AP2B1 HSPE1 DNAJB6 PSMB2 DCTN1 KCNAB2 PELO CISD1 OGA KRT1 ASAP1 RAB35 BIN1 FIS1 AKR1A1 DYNC1LI1 SLC25A18 AKR1B1 PAFAH1B1 HMOX2 MTOR IMPA1 ATP6AP1 SH3BGRL3 TRIM3 ACTC1 PRKCA RCN2 ROCK2 ARL8B SPTAN1 GLRX5 PEA15 NPEPPS CDS2 SULT4A1 H2BC5 CPLX2 COX6B1 PEBP1 NAPB NAP1L1 CACYBP FKBP1A CALB1 VDAC1 UCHL1 ALDH6A1 CRMP1 PDHB PSMA2 CHMP4C SEPTIN11 RAB14 PPME1 AP1B1 MARK2 HSPA4 MDH1 DYNC1LI2 THY1 HNRNPD UQCRFS1 PURB BLMH PCP4 PRDX1 PRKCD DBNL SACM1L C11orf68 DLD GAPDH DNM2 SLMAP MAP1LC3A ACTR1A TXNRD1 ATL1 HSP90AB1 MTHFD1 DCTN2 COL1A2 FSCN1 LANCL1 PGD APOE PGLS ARF4 SEC31A PIN1 PRDX3 PACSIN2 YWHAZ CASKIN1 HPCA HSPD1 OXCT1 WARS1 NME1 PDPK1 ARF1 MOB4 GLRX ESD NDUFAB1 ATP6V0A1 PTGES3 SUGT1 BGN PRKAA2 LUM ERC1 TMA7 SERPINA1 APEH OPCML PFKP RAB18 TUBB2A PPM1A MAOA TPP2 VAPB ACO2 EIF5 PRDX6 DDAH1 SNCB C9 STMN1 H2AC20 VAMP3 ALB ATP6V1A DLG4 DCTN3 MVK ESYT1 VCP DNM1 AP2A2 SH3GL1 HSPA9 SIRT5 COPS8 PAFAH1B3 NME2 NRAS GSTM5 SLC25A3 NUDC CAMK2G KIF2B CNP CCT4 PRDX2 IST1 H2BC9 EPN1 ATP5MG NDUFA5 ARF3 RALA DNAJA2 LASP1 SKP1 ANXA2 RAB11B ITPA PAFAH1B2 H2AZ2 MAP1LC3B PPA1 BRSK1 IAH1 FGA PSAP H2AC25 PPP3R1 PGM2L1 IGL PPP3CA ATOX1 CLIP2 ADPRH OSBPL1A PAK3 SFXN3 FHL1 RTCB ABHD12 RAP1A PSMA1 PHYHIP WDR44 METAP2 FETUB DLST PGAM1 NAPA AKR7A2 PLS3 NSFL1C MTPN MAP4 REEP5 ANXA5 FABP3 GSTM2 ALDH7A1 ARG1 PABPC1 TUBA1C RAB8A AP2M1 CCT3 CHORDC1 GPS1 ENO3 UBE2D3 ARL11 PLCG1 CFL1 NEDD8 EIF4A3 ATP5PO GCSH PLG EIF4A2 AIP GSTO1 MAP6 LYPLA2 HSPA5 ACTR2 PPP2CA GAP43 VAMP2 DNAJB11 PNPO PRELP ARHGDIA TCP1 HK1 TLN2 KIF2A PGM1 APOA1 CSTB PFN1 MAPK1 COX5A UBR4 ERMN HNRNPK S100A10 ATP6V1D H2AZ1 DLAT IMPACT MAP2K1 AP2A1 RNPEP SEC22B UGGT1 NDUFA12 EML1 CHMP5 DYNLL1 KRT76 CEP162 IDH3A SUSD5 LUZP1 PDIA3 ATP5MF FN1 DCPH1 RAP1B ATP6V1B2 DENR RANBP1 OLA1 SLC3A2 GPX1 DNAJC6 L1CAM SYT1 MAP2K2 APOH

Column: NIHMS1774731-supplement-2.xlsx-PE_DiDBIT_TNTPS-TNTPS_detected_by_Didbit_and_Protein_Enrichment_that_were_also_present_in_the_ON_and_LGN_transportomes
Genes (171): CSTB ACTA1 ACTB SIRT2 FGB IDH3A C1QBP TUBB3 RAB3C SUB1 PRDX1 MAP2 SYN1 H3C14 TUBA4A SV2A GOT2 SYN2 PRDX6 TUBB4B RAB8A PFN1 FKBP1A HK1 NME2 METAP2 PRDX2 GSTP1 GSTM5 STIP1 TPPP NUCLEOLIN H2AC6 GFAP H2AZ1 PLEKHG3 PVALB ATP4A EEF1A2 EIF4B NEFL TUBB2B UBC ACTG2 CANX CS EIF5A DLAT PIN1 RTN1 CALML3 SEPTIN7 SNCA HPCA BCAS1 CALB2 CNTN1 ENO3 ATP12A ATP6V1D RPS27A PDIA3 DPYSL3 CAMK2D MDH2 MAP1LC3A MAP1B LDHB ACTR2 GPX1 ALB CNRIP1 NCAM1 PPID ALDOC H3C6 SUCLA2 RAP1A PPIA PEBP1 RPLP1 NAP1L1 CAMK2A SLC1A2 BIN1 YWHAG YWHAZ GAPDH CALB1 AK1 HSPD1 HPCAL1 CPLX1 UCHL1 PALM ATP5PB MAPRE3 MYH10 CRMP1 SNAP25 COX5B STXBP1 CLTC GDI1 ATP6V1E1 ATP5F1A SYNJ1 H2AC15 ENO2 S100B PGAM1 STX1B CNP NSF ATP6V1B2 COX6B1 HSPA8 ATP1A1 NDUFS1 H2AJ SET DBN1 VSNL1 PPIB ACTG1 PACSIN1 ATP1A2 IMPACT NME1 DPYSL2 ALDOA CKB SNCB CAMK2B CKMT2 HSPE1 GSTM2 GNB1 VAMP2 VDAC1 PKM DNM1 PPP3R1 SOD2 PITPNA MDH1 SCRN1 DYNLL1 YWHAE ARF3 ATP5PD H2AC25 GMFB EEF2 ATP1A4 CFL1 LASP1 CISD1 JPT1 ENO1 HBB AMPH UQCRHL MAP1LC3B DBI CALR PPP1R7 MAPT CAMK2G YWHAQ MIF

Column: NIHMS1774731-supplement-2.xlsx-Data_Fig5G-Legend
Genes (2099): KIF21B HSPE1 SHROOM4 VDAC3 WDR1 CNN2 H1-3 LRPAP1 CNTN5 AP2A2 HOOK3 MYL6 APEX1 PGAM5 SV2A HMGN2 AK1 SLC1A2 CAP1 CS BTF3L4 PPFIA3 RPN1 SRSF4 ZC2HC1A GNB4 GNB2 TNR DCX YWHAE TAOK1 MAPK1 TMX4 DLST GDPD1 PLSCR3 SF3B3 TBCA RBMXL1 EDC4 MRPL10 RGMA SSR1 UAP1 TMED10 ANP32A INA CCAR1 FMC1 GDAP1 IDH3B SYN2 ST13 SEPTIN7 TMPO MAP6 DNAJB6 ARF1 STMN1 PURA MTHFD1 ATXN2 FH GNL1 AP3B2 ACSL4 RPL12 DPP3 GMPS IDH3A ATP5MK ACTL6B PGM1 HSPA12A YWHAG PFAS NDUFS3 ZFYVE27 ARHGDIA EMD MB PSME1 SF3B1 EIF4A2 ATP6V0D1 DCAF1 TPM1 KIF1A MDH1 PRSS1 DIABLO DNM3 DDOST NDUFV2 GPC2 CKB TBCB ZMYM2 LDHA HDGFL2 PRPS1 PACS1 CEP170 SPIN1 SHMT2 RALA TNC PRDX6 TPM4 SAR1B DDX17 MOGS RAB6B RBFOX2 NEDD8 FLOT2 TUBB4A SLC9A7 HGS MAP2K4 OXSR1 EIF4A3 EPHB2 CAND1 LSM3 RUVBL1 SNX17 CFL2 EIF2S2 PRDX1 TTC9B FIP1L1 COPG2 MFGE8 EMC1 TUFM TARDBP CACNA2D2 KHSRP CTNNA2 REEP1 NDUFB5 OAT MYL12B DNAJC16 CELF1 TFRC PFDN2 GOLGA1 ACSL3 SRCIN1 CASP3 FABP7 ARF5 CLASP1 AHCY TXNRD1 GSTO1 SMARCD3 ARF3 ROMO1 LSM12 BZW1 SSB NUDT2 PAK1 VPS28 RPH3A SYN1 TSPAN13 RPS26 RPS24 CRKL DPYSL3 GNAI1 LRRC59 RAB31 BAG6 NFU1 RTN4 FAM120A DCTN3 NPM1 NR2F1 CENPV ENPP5 PPP3R1 UBR4 GGA1 SLC32A1 MRI1 TIMM9 CALM1 DDAH2 SCN2A HTRA2 PLPPR4 ALDOA PTMS THOP1 DAP3 ATP5MC3 ATP6V1D HSP90B1 UBL7 EIF3F RELL2 ATP5F1E STRN3 SFXN3 ARHGAP12 NIPSNAP2 LAP3 RPS4X ATP1B3 PLD3 CCS TUBA4A HINT2 RPS12 CR1L ELP1 EML4 CAPZB CNRIP1 DYNLT1 YES1 TIMM8A SFXN1 DOCK3 ELOB RBBP7 HP1BP3 ALDH1L2 CELSR3 RPS28 VCP DDX6 RAB10 NCSTN TACC2 PSMD2 CSDE1 CHCHD6 ARL6IP5 TMED4 ZNF414 MPST MCM7 PCDHA4 PRKAR1B PLCXD3 SNAP29 ARPC4 LPCAT1 PEF1 TOP1 PSD3 FYN ZRANB2 PTK2B TMEM35A GAA CSE1L GMFB GLMP AP2S1 XPO1 DDX42 SYNJ1 SCAI MPC1 ADSS2 ANXA6 SRSF3 NEDD4L EEF1A2 ACLY OPCML UBXN1 SMC3 LYPLA2 GSPT1 VKORC1L1 CDS2 ARL8A UBA2 H4C2 DOCK7 YTHDC1 SMS PPP1R12A PPP1R7 ILF2 ACTB TAGLN3 PNN COPA STX1A AP2M1 MARK1 PRDX4 SDF2 NEGR1 CAMK2A H2AX PCYT1A UQCRFS1 PSAP PODXL2 NEDD4 ACTR2 GLG1 PRORP DPYSL2 PSMD11 UTP18 APLP2 PPP2R1A KCND2 DYNC1I2 KCND1 PSMB2 FAM171A2 TECR DYNC1LI2 TENM1 NSFL1C OPA1 ATP1A1 NSF SCFD1 HMGCS1 SUB1 PCDHGA4 DBNL ARPP21 RPLP1 PRPF6 CAMK2D IDI1 EIF2B3 NOP58 H2AJ MVD RTN1 RTRAF SOD2 SNX27 RPL28 NUDT11 MAP1S COPS7B UBE3A ATP9A SNRPD1 LYRM2 TIA1 PSMC4 PLXNA4 GFM1 ILF3 RPL23 COTL1 TOP2B EFNB1 FXYD6 CARHSP1 SPTBN2 THY1 TMSB4X KRT74 UBE2N AP2B1 ATP5IF1 ERGIC3 CAT LANCL1 FXR2 RPL6 MAPK8IP3 UGP2 TUBB2B SHROOM2 RIPOR2 NT5C3A LYPLA1 CCT6A RPL31 L1CAM HUWE1 YWHAQ RPLP0 MAP7D1 AAK1 KPNB1 SRSF10 GLRX5 SCG5 PEPD SF3B6 LMBRD1 COPG1 OGA RPL26 COG5 FLNB NDUFA11 PHYHIPL SLIT2 MAP1B CC2D1A PARD6B PLCB1 HPRT1 TRIM28 TSSC4 HABP4 TRIM3 NOD2 ABCE1 LMNB1 IDH2 MYH11 PNPLA6 GART GNS H3-5 PREPL ARPC1A RBM25 GNAI2 UGGT1 UBA5 PRPF19 REEP5 GLUD1 AGTPBP1 ATP5PO LIPT1 DDX1 TMSB10 CIRBP CMAS SCRN1 GABBR1 ATP6AP2 SH3BGRL EXOC3 SLC25A3 TMX1 PDHX CSNK2A1 EPS15L1 COX6A1 RPL17 RPS11 USP9X CASKIN1 PAK3 GLRX3 PSMB5 CORO1A ISCU H2AC15 CLIC4 GALK1 AGPAT4 PDIA3 RAP1A UBE2V2 MAPRE3 LRRN1 TMEM120A GNAS ACADSB OGDH PSMD8 CCAR2 CTSD VPS26A TUBB2A CARMIL3 TMEM109 GLOD4 PEBP1 HOMER1 PDIA4 ATP2B1 STIP1 GNAZ ATXN10 HSPA4L PYCR2 XAB2 RPL23A PSMA5 ARRB1 HNRNPD ENAH CNN3 PIP4K2B MPZL1 ANK2 GAP43 GRIN1 RPL9 MT-CO2 ELAVL1 AKR1B1 CDH13 SERPINH1 RPS7 PYCR1 DNAJC6 ATL2 CASK ATRX FLNA EVL MICAL3 TUBA1C SH3GL2 CDV3 JPT1 DYNLL1 FAHD1 UCHL1 YWHAH BCAT1 FMR1 DDX39B DYNLL2 GPD1L RTN3 ATP6V1G2 IPO5 OS9 DNAJB11 SDC3 RPL22 EHD1 NCLN H4C1 NCEH1 SEPTIN5 PSD2 SFPQ FDXR GRIP1 RPL21 EIF4B ACP1 PFN1 PHB2 TYMS PRKACB RPL11 PRKCA PUM1 SEC11A H2BC26 FYTTD1 CHD5 PPIG PDHB NASP TIMM13 KAT5 RPL18 KIF2A HNRNPUL2 U2SURP CASQ2 COPE HNRNPAB ATP1B2 PC RAB14 HNRNPC ARPC5L SHISA7 KLC1 SQSTM1 SNCA PCCA EPM2AIP1 COQ8B SLC7A5 ATXN2L COPB2 DSTN CBR1 ATIC PPIB WASL SEPTIN6 RBM14 PPA1 EIF4E2 CDK9 GRPEL1 NEFL KIF3B VPS26B ATP1B1 NDRG3 DNAJC5 BPNT1 AKR1A1 NCAN PAFAH1B1 TOMM22 HNRNPDL RPL36 TP53BP1 RPL10L PRDX2 KIDINS220 LANCL2 ATP5PB RAP1B GPM6A PECR IDE RPS14 TIMM50 CADM3 PFKM CCT4 SS18L1 U2AF2 BIN1 ATP5MC2 ALCAM POR SRSF5 YWHAB DHX9 WARS1 RBM3 ELP2 SH3BGRL3 SULT4A1 GAD2 LMNA RIOX1 DCAKD SH3GLB1 UPF1 EEF2 RAC1 AARS1 STX6 H2AC20 DDX21 VAMP2 CHMP6 PPM1H ATP5F1C ARHGAP1 NPEPPS ZMYM3 RPL32 U2AF1 KHDRBS3 ATP6V1F CTBP1 CALU SH3GLB2 PPP1R1B DNAJC11 RAB3D ZNF428 SMARCB1 VIM FARSB EPB41L1 ATRN PAK2 RPS17 API5 PREP PSMD12 GFOD2 MDK AIFM1 CARS1 TKT IMPDH2 CRTAC1 MATR3 SRSF1 BRSK1 NIPSNAP1 RASA1 RBM8A TMEM11 MYO5A UCHL3 HSP90AB1 GSTM3 PFDN6 MT-ND3 PGK1 TSC22D1 RPS16 BCAP31 UBE4B ISYNA1 PPP1R21 LETM1 GK ARID1A MRPL12 CORO1B SLC35F6 EPN1 EIF3E SAMM50 FLNC GLYR1 COX6B1 PRKAB1 USP5 CARM1 RDH14 ADGRB1 FKBP8 PRUNE1 RAP2B MAP4K4 ELAVL2 HACD3 SYNJ2BP DNM2 HDAC1 MSN COPS2 DHX29 NCOA5 CAMK2B TMEM63B DARS1 NNT FXR1 CAMKV MTCL3 GRIA2 PSMA4 ATP6V0A1 SAE1 RRM1 SSRP1 GNAQ PTBP1 ESD PRMT1 SYT5 GABRB3 SUGP2 ATP2A2 TCEAL3 CD200 DRG2 BTBD8 RHOB RANBP1 FARP1 EML1 RPL27 GSN NONO GRSF1 UBQLN1 TNIK SLC25A11 SND1 CKAP4 SLC25A46 HNRNPH1 SEC23A PHF5A FASN ARL3 UQCRB EIF3K LRRFIP2 CADM1 PPP2R2A SLC25A1 NOLC1 H2AZ2 CAPZA1 SMARCA5 PPP1R14C SNRNP70 SUGT1 SHANK3 TOM1 MTCH1 SDHB IDH3G ARF6 AP1B1 PDXK SEC31A PPP1CC GPAA1 UBA1 COPB1 ATP5PF GLS ME2 SRSF2 THEM4 SLC1A4 TDRD6 PLBD2 SNRNP200 FBL GOLT1B RNPEP SLC3A2 MTDH SEPTIN9 SIRT5 HNRNPUL1 USP47 PFKP ENO1 TIMM44 GET3 CCT7 VPS18 THRAP3 SUCLA2 RNF14 KIF5A HDAC2 PSMC2 SSU72 GALNT2 RAB21 PCGF2 RPL3 ARG2 TMX3 HCFC1 PPOX PTPRZ1 RUVBL2 MYH6 HSP90AA1 PCBP2 CHMP1A SF3A2 AIMP1 MTFR1L ADSL NLGN3 RRBP1 GFAP PCP4 ARPC2 ATP6V1H LRPPRC GOLM2 PDCD10 GIGYF2 PRMT5 TRA2A PKM H3C2 NDUFS2 SDF2L1 LMAN2L CLNS1A SYT1 DLG3 BID INPP4A DTD1 SNRPD2 PCBP1 MYEF2 ADD1 RPS23 TFR2 CADM2 GNAI3 SERPINC1 PGM3 KIF21A HMGA1 PSMB4 GABRA1 NDUFS8 SLC22A17 ERP29 NDUFS1 RPS27L ACTN1 SHANK1 TRAPPC13 MRPL23 CHMP2B RPL37A NDUFA3 SCAMP3 NTRK2 RPS27 PABPC1 KCND3 PSMA3 MYO1C RAB5A NUDT3 CNBP CDC42BPB TRIM2 MYH9 CD59 TCEAL5 TLN2 PDHA1 SNRPG TNPO1 FIS1 PCBP3 TIMM8B PRKCSH TSG101 MACF1 PSMB3 LSS SPOCK2 SCAMP1 LRP11 JUP PTTG1IP HNRNPA0 MOK TSPAN6 SST BIRC6 DMXL2 FAM174A CYCS HSD17B4 CCDC120 HNRNPA1 MYCBP2 SERINC1 NECTIN1 PAFAH1B2 SRP68 GMDS TSLIG3A MRPS7 SLC2A13 TCERG1 RPL14 PQBP1 DBI CAMKK1 H2AZ1 CORO1C RECQL PSMC1 EXOC7 TM9SF4 SLC8A1 IPO7 NDRG4 PSMB6 CAMSAP2 EXOC2 ZMYM5 SNRPN ARPC5 TCP1 NTNG2 TMEM33 SURF4 SPAG9 PACC1 RBM39 TNPO3 GIT1 PTN IST1 H2AC7 DLD MRPS27 SNRPD3 RPS5 PPP3CB GOLGA2 VPS8 ACAT2 BDH1 DRAP1 PFKL HNRNPK OGFR MAGOHB TOMM7 IGBP1 NAV1 ADAM10 PRPF3 RUFY3 UBE2M RCN2 GABRG2 ELMOD2 STT3A SAP18 EDC3 ELAVL3 VANGL2 VPS4A BRI3BP PLXNB2 YBX3 INTS1 CACNG8 PRRC2A ACBD6 KYAT3 RACK1 HNRNPL RPS15A TOMM70 GRIA1 HSPA4 GNAO1 ARHGAP33 RAB11B PPP2R5E CFDP1 UQCR10 ERGIC1 JPT2 LASP1 STRN MADD MOB4 SUCLG1 DAZAP1 ERH TMOD2 CALM2 G3BP2 DDAH1 PGAP1 MRPS26 MLEC USP10 RAB5B NDUFA9 RABGAP1 ADK MAP2 RHEB GRK2 EIF1AX ATP2B2 NCAM1 H2AC25 PTMA CEND1 RPL30 RPS3 NPTN PDAP1 PDP1 NUDT21 VAPA EIF3D SF3A3 SHANK2 STX1B NAA15 CANX FAM162A PPM1G CHD4 STX7 MTHFD2 RBM15B PRKCE THUMPD1 H1-4 XRN2 GNG7 SELENOK WASF1 LAMP2 ATP6V1C1 FUBP1 TXNL1 TUBA1B TPI1 RPS2 AP1G1 SCARB2 NSD1 SERPINE2 CLTA PPP2CA BABAM1 SMG9 TMCO1 WDR47 PGLS ITPA CYRIB HK1 TSPAN7 ABHD12 NCKAP1 SLC25A20 STOML2 ATP2C1 RPL8 PSMD9 TRAP1 NDUFA10 NDUFS6 DNM1 DPYSL5 H1-5 RAB6A NDUFA13 NPTXR GPSM1 NCS1 DPM1 PRNP H2AC21 PELP1 HMGCL CUL2 HYOU1 WTAP FABP5 ACACA NDUFV1 RPS21 ENO2 EPHA5 CAMSAP3 EPDR1 VDAC1 RDX AFAP1 SMARCD1 ADNP ACBD3 GADD45GIP1 PCDH8 BCL11B UQCRC1 PALM LMAN1 LRP1 EXOC1 ERMP1 GLO1 PRDX5 PACSIN1 PRAF2 PSPC1 PTGFRN PSMC3 NME3 DNPEP PPM1F NEU1 TMED2 HNRNPA2B1 RPS8 DYNLRB1 RPL34 SLC25A5 TARS1 NGEF MYCBP DDT IMMT PRDX3 BCL11A PPM1A HDLBP DHCR7 VPS25 ZFR SCHIP1 MCCC2 VPS53 CFAP20 AGRN NT5DC3 LSM6 MVB12B UQCRQ H2AC13 AARSD1 CADM4 KIF5C ATP1A3 MAPRE1 POLDIP3 SPTAN1 GK2 ZWINT PPP5C HSD17B12 AFG3L2 RPL35A YKT6 ACTA1 H2AC4 GDAP1L1 SORBS1 PHB1 H2AC18 EIF4H MTPN AP3S2 HSPA1B NEFM MAP1LC3A ACTR1A RAB1B VPS33B PRXL2A RAB8A ZMYM4 MYO18A CXADR DDX5 NAPB CRYZL1 SEZ6L2 ATAT1 PRPSAP2 PPFIA2 SYMPK ATP6V0C GRM3 MFN2 PARK7 IARS1 SEL1L AP2A1 NAPA RPTOR KIF3A MANEAL CTNND2 YARS1 BUB3 RPL35 PRKAR2A EIF3G ARHGAP35 TSLIG3B SCG2 NME2 H3-3A NDUFB8 MTOR TRIO EIF3C CLTB NAPG RAB7A ACADM RBMX ETF1 ALDH7A1 PRKACA C11orf68 TPP2 NRXN1 NUCLEOLIN AMPH WBP11 STRBP ABI2 SET HSPD1 NCDN SLC6A1 FAM107B NDUFA2 IRGQ CCDC177 RAB18 FDFT1 IAH1 PSMD6 LARP1 CTTN ALDH4A1 PGM2L1 CD47 FAF2 CPNE2 GRID1 RPS27A HBB MARCKS SYN3 MCRIP1 DCTN1 ATP5MF CDIPT SMARCC2 PAM16 VPS52 ATP5MC1 PAFAH1B3 SYVN1 LAMP1 CMPK1 ALDH18A1 RPL5 CPLX2 STMN3 CYFIP2 RPL29 ADGRL3 PPP4R2 SNX12 RBBP4 SRSF6 USP14 PI4K2A ACTR10 CUEDC1 ACTG2 ARL8B CRK TBCD CADPS LSM8 SLC12A5 PPM1B FKBP4 PSMA1 LIN7C CCT3 SGTA RPL10A HNRNPF LINGO1 AGAP3 CHD8 EIF3J PPP1R9B ADD2 IVD HIBCH TUBB CYFIP1 CRYM EIF2S3 SARM1 MAP2K2 CDH2 MFF PPP1CA RTCB EIF3A ATP5PD GGA3 STX12 LDHB NDUFB6 DNAJA1 NAXE NDUFC2 TMED7 PA2G4 STAU2 EEF1B2 GSTP1 UBAP2L RPF2 SDHC ADGRL1 BASP1 MTHFD2L POP7 WDR77 HSPA1A HNRNPM AHSA1 ITGB1 ALB PIANP LSM14A NCBP2 MCCC1 ARCN1 PHF24 ACTR3B IGSF3 PDCD5 WDR7 MYH10 RPS6 GNG2 ATP5F1D DPP6 HSPA9 DDX3Y SNAP91 RPS3A CNOT10 KRT76 PTPN11 OLA1 IARS2 PSMB1 NEO1 MAP1LC3B TF RNF25 HSPA8 ETFB EPRS1 HADHA APOA1 APP CACNA2D1 PSMA7 DPP9 MRPL3 YIPF5 PSMD13 CPD SACM1L EEF1A1 GOT1 MAPRE2 RPL13 SERBP1 RBFOX1 NDUFA7 IGSF8 ACTC1 MAP2K6 SRGAP1 PALM2AKAP2 RANGAP1 RPN2 TUBB4B PPP1CB H2BC14 SOD1 NAP1L1 RPL15 MAGOH SYNGR3 ACAT1 PRPSAP1 METAP1 SLC4A4 NAV3 TSN RAC3 ATP2B3 SNRPA1 CYB5A PSMD3 TOLLIP NUCB1 ITFG1 DPYSL4 CCT2 NME1 ACAN HAO1 PRKAR2B TMX2 RSL1D1 NDUFA8 RPL13A APBA1 RPS19 DNM1L SMG8 DCLK2 EXOC4 RPS29 UBQLN2 NOMO1 ETFA MAGEE1 DDX19A DNAJC10 ZNF512 NAP1L5 NOP56 CDC37 EEF1G CLPTM1 EIF4G2 BLVRB HINT1 PRPF8 SF1 PLPBP GCN1 TPT1 RRAS2 ARMCX3 ABI1 FSD1 RAB35 SMARCA4 APOE HRAS ATP5ME AKT1 DLAT TUBB3 SLC33A1 COX5B GNA11 UBE2V1 CPEB3 CTNNB1 RAP1GAP H3-3B PEX11B NUDT10 SNX2 BSG DNAJB2 PSMC6 ZDHHC17 ZNRF2 HADHB ATP5F1B TUBB6 ATP6V1B2 NIT2 PRSS3 GORASP2 TOMM34 G3BP1 EIF3B RPS25 MAP3K10 ARFGAP3 PPP3CC RPL19 DPP7 TUBA1A RPS13 C2CD2L GOT2 PMPCB GGT7 DDA1 LARS1 ABAT TTC19 OTUB1 ZNF276 FTH1 PSME2 ANXA7 AMPD2 COX7C TXN2 RPL27A MLST8 HNRNPA3 CHKB RPS18 CLIP2 SF3A1 CRMP1 PICALM ACTA2 P4HB NACA STXBP1 H2AC6 VPS35 ELAVL4 STRN4 PLXNA2 RPSA GPI SRGAP2 HMGB3 FDPS DACT3 SYNGR1 KHDRBS1 ECHS1 NDUFS7 SEC22B GTF2I TTLL1 RHOA MGST3 NUP133 NT5C3B BCLAF1 PSMD1 HSPA1L PAICS PGRMC1 NUDC PAIP1 HDGFL3 H2BC3 SEPTIN3 OXCT1 PPT1 PCYT2 GNB5 RPS10 TM9SF2 HNRNPLL RIPOR1 TRAPPC11 ALDOC TUSC3 M6PR MIF SCCPDH DCTN2 APAF1 TDRKH ERP44 CALB2 RAB1A MT-ND5 SIRPA SLC2A3 NSDHL EWSR1 SMPD3 UBE2L3 MDH2 MBLAC2 ANXA2 SKP1 ARMC6 MTMR6 NELL2 SUMO3 VSNL1 PTPA PPP1R14B RPL37 ERLEC1 CELF2 CTSB TMEM254 MAP2K1 NOS1 ARGLU1 FSCN1 CACYBP CHMP4B CLEC2L NLN HSDL1 RPL18A EIF3L NDUFB10 H1-0 PPP3CA USO1 MTCH2 SNX3 PLXNA1 H2AC11 PLGRKT LONP1 HMGB2 PDIA6 EEF1E1 GRAMD1A RAB11FIP2 MANF EIF2B5 NSG2 PRKCB EMC2 ATP8A1 SYNCRIP NDUFA12 STRAP GPRIN1 VPS51 SHOC2 TPR CFL1 EIF2S1 ARMC10 CORO2B ATP6V1A HSPA5 SGIP1 GAPVD1 SLC25A22 ERC1 SLAIN2 RPL36A AP4M1 MAP4 CAMSAP1 GAS7 NDUFV3 POLR2B HNRNPU DDX3X GDI1 FARS2 SNX6 SRRM2 ARPC3 CUL3 ILKAP H2AC12 XPNPEP1 NUP93 ACAD9 YWHAZ CYC1 FKBP1A SRRM1 SYP ELP6 PPID PDXP CELF4 PSAT1 GOSR2 BRD4 UQCRH NUP35 NBEA BACE1 FKBP2 RACGAP1 DYNC1I1 TALDO1 PYGB SRRT SSR3 OGT SELENOF RO60 RAB2A SDHA NPLOC4 PEA15 RPL24 ALYREF RPL4 GPM6B MARK2 ERLIN2 TSPAN3 RAPGEF2 NUCB2 PYCR3 DAD1 NTM AP1M1 WRNIP1 PSMD4 SRR BSN PCYOX1 SSBP1 TRIP12 CAMK4 ACTR3 TSNAX IDH1 VPS41 CISD1 MTHFD1L SESTD1 HSD17B10 ANXA5 XKR4 SNRPB2 H1-1 PGAM1 YBX1 RNF5 PMVK HBA1 RPS20 NUMBL MYBBP1A GSTM1 SNU13 TARS3 EIF4A1 PURB CDC42 KRT6A GRB2 MINK1 MTA1 SORCS2 ATP6V1E1 VARS1 GPC1 ARF4 YME1L1 PDCD6IP PFN2 LIMD2 RPL38 RER1 PSMA2 ACSL6 SEC61A1 DIP2B ALDH5A1 BZW2 PRRT2 NDRG1 CRIP2 ATCAY LSAMP AQR ACO1 DDB1 QDPR VPS45 PSIP1 GNB1 RAB12 GUK1 DYNC1H1 NRXN2 ARFGEF3 FSD1L BRK1 AP3S1 NECTIN2 KRAS H1-2 SRGAP3 WDR37 H2BC9 CNTN1 NDUFA5 EDF1 EIF4G1 SRM ASNS SMARCE1 MAPT SHTN1 UQCRC2 RALYL PCSK1N SLC25A4 ACIN1 PGD SMAP1 RPL10 LBR ARHGEF7 CDC50A RPS9 ACO2 MPP2 PUM2 GABBR2 RAB3A SNRPB CNOT1 ATP5F1A ITSN1 PSMA6 MAPK8 RCC2 CTTNBP2 RUNDC3A AGPS AUH IQCJ-SCHIP1 GAPDH CDC23 MCU TCEA1 CSNK2B ADAM22 MEST GSK3A ADRM1 ARHGAP21 SART1 TNPO2 PTPRS ARHGAP23 MPC2 KIF5B SH3GL1 RAN GRIA3 GDI2 LUC7L3 SLC25A12 COX5A PCYT1B SNCB SSR4 TOM1L2 RPLP2 MDGA1 ACTG1 BLMH TOMM20 PLAA NRCAM PCYOX1L FUS CLCN6 FBXO41 CCT8 HIP1 CLSTN3 HSPH1 RAD23B NRDC VDAC2 ACAA2 CALM3 CAMKK2 TLN1 COX7A2 MACROH2A2 CHTOP CPE RPL7A VGF SMU1 CNDP2 CKAP5 PTK2 EMC3 DHX30 CHCHD3 EEF1D PDPR MARCKSL1 GDA NTRK3 AP3D1 SEC61B KCTD12 CAPRIN1 FAM89B ACTN4 PRKRA GPD2 ATP5MG SNAP25 HECW2 RALY FLOT1 ARID1B PTGES3 PRKAA2 RARS1 SUMO2 LRRC4B FADS2 ABCF1 RAB5C FBXL16 WDFY1 CYB5R3 NCAM2 GANAB KALRN CNPY2 EIF3I VPS33A GRAMD4 BCAN TPRG1L PSMC5 HDGF VPS29 RELCH CCDC47 CCT5 SRC C1QBP MAP1A PELO CAPN2 IMPA1 STMN2 NARS1 MAT2A CTNND1 COX4I1 UBE2Z C1QTNF4 HSPA13 TPM3 EPB41L3 HCN4 CLTC EIF5A SAFB C6orf47 DIP2A SARNP CCDC88A ADGRL2 PGRMC2 EFTUD2 SEPTIN11 ANXA1 DHX15 PTBP2 VAT1 MICU1 DCLK1 RPL7 CYB5B SLIT1 PPP2CB EDIL3 CAPZA2 ATP6V1G1 PPIA CAMK2G ABRAXAS2 TMED9 IPO4 FNBP1L NPY LY6H SEC13 FLII EXOC8 DYNC1LI1 ACOT7 CNOT9 FABP3 H2BC12 DNAJA2 CUL1 GTF2A2 CHID1 PSMD5 TRA2B CLASP2 DBN1 CBX3 EFHD2 COPZ1 GSK3B PSMB7 TBC1D10B H2AC8 NIT1 CPSF6 PSD SPTBN1 OLFM1 SRSF7 HMGB1 CHGA COXFA4 AGPAT3 TMEM106B TM9SF3 ADRA2A KIFAP3 NOVA1 CALR IMPACT MACROH2A1

Column: NIHMS1774731-supplement-2.xlsx-Data_Fig5G-TNTPs_overlapping_with_exosomes; NIHMS1774731-supplement-2.xlsx-Data_Fig5G-Unnamed_6
Genes (196): CISD1 CPLX1 BCAS1 PIN1 H2AC20 RTN1 EIF5A UQCRHL ATP1A4 SLC1A2 YWHAG CLTB PPID SEPTIN7 CAMK2D PC PRDX2 SUB1 MAPRE3 ATP5F1C CNRIP1 PPP3R1 GOT2 YWHAZ COX5B PKM RAB8A COX6B1 CAMK2A SNCB TUBB4B CKMT2 ALDOC CNP METAP2 CANX SIRT2 ATP5F1A AK1 PFN1 S100B EEF1A2 NUCLEOLIN CS PPIA NEFH ACTG2 GSTM2 H2AC25 DBN1 RPLP1 GDI1 IDH3A RAP1A ACTR2 ATP1A1 NAP1L1 CAMK2B PEBP1 ACTA1 CALB2 DBI ALDOA GFAP H2AJ GSTM5 LASP1 ENO1 IMPACT MAP2 VDAC1 MIF H3-3A NEFL JPT1 CFL1 CALML3 CKMT1A NSF PGAM1 TUBB2B CALR PRDX6 CRMP1 YWHAQ ALB STXBP1 H2AC18 TUBA4A HBB ATP4A NCAM1 DNM1 ATP5PB H2AC4 GMFB NDUFS1 HK1 ATP6V1D ATP6V1E1 H3C14 PCCA CKB MDH1 VSNL1 DLAT UCHL1 SYN1 ACTB ARF3 STIP1 TPPP SOD2 MAPT ATP5PD PITPNA CAMK2G C1QBP FGB BIN1 PPIB PTGES3 CLTC H2AZ1 CSTB MAP1B EEF2 SV2A HSPA8 SET ATP1A3 AMPH RAB10 MCCC1 LDHB SYNJ1 ATP1B1 MDH2 ATP6V1B2 ENO2 YWHAH PVALB MAP1LC3B SYT1 PLEKHG3 ATP1A2 ATP12A PDIA3 ACTG1 CNTN1 TUBB3 PACSIN1 H2AC15 NDUFAB1 SNCA ATP5F1D CALB1 GAPDH SNAP25 DPYSL2 GSTP1 HPCA PRDX1 MAP1LC3A UBC FKBP1A GPX1 RAB3C MYH10 DPYSL3 HSPE1 PPP1R7 DYNLL1 H3C6 NCALD SCRN1 EIF4B YWHAE H2AZ2 RPS27A H2AC6 COX5A PALM STX1B VAMP2 HSPD1 SUCLA2 ATP5F1B NME1 NME2 HPCAL1 UQCRFS1 SYN2 ENO3 GNB1 TUBB

Column: NIHMS1774731-supplement-2.xlsx-TNTP_Synaptic_GO_analysis_data-Synaptic_GO_analysis_with_SynGo_database_https_syngoportal_org; NIHMS1774731-supplement-2.xlsx-TNTP_Synaptic_GO_analysis_data-Unnamed_2
Genes (57): GAPDH RAB10 SLC1A2 SNCA ATP1A3 CPLX1 CANX CDC42 TUBB2B SNCB STXBP1 SV2A TUBB NSF YWHAG ABI1 WASF1 HSPA8 PIN1 SYNJ1 DPYSL2 ACTG1 SYN1 ACTB SNAP25 YWHAZ DBN1 EIF4B CAMK2A SYT2 PPP3R1 AP2B1 HOMER1 SYT1 AMPH NEFL VAMP2 MYH10 DNM1 BIN1 PFN1 CLTC STX1B PACSIN1 CAMK2B CALB2 CNTN1 CALB1 SIRT2 NEFH YWHAE HPCA NCAM1 STX1A EEF2 SYN2 ALDOC

Column: NIHMS1774731-supplement-2.xlsx-TNTP_Synaptic_GO_analysis_data-Unnamed_1
Genes (58): SYNJ1 DBN1 HOMER1 SNAP25 EEF2 BIN1 STX1A SLC1A2 NEFL TUBB2B YWHAE ATP1A3 CLTC ABI1 DNM1 CDC42 MYH10 CNTN1 CAMK2B AMPH GAPDH YWHAZ SV2A RAB10 HSPA8 SNCA PPP3R1 WASF1 PFN1 ALDOC CPLX1 ACTG1 YWHAG EIF4B NCAM1 DPYSL2 PACSIN1 SIRT2 CAMK2A HPCA NSF SYN2 VAMP2 TUBB SYT2 CANX CALB2 SNCB PIN1 ACTB STX1B AP2B1 SEPTIN7 NEFH SYN1 SYT1 CALB1 STXBP1
